Gene lists read by software from the paper's tables and supplementary files (Rummagene). Names were converted to human gene symbols, whatever the organism studied; row order is not kept.

Genes (1377): ALX4, MAPKAPK3, VIM, CAMK2B, PAX6, HTR1A, NIPA1, PLCD1, EDN3, GATA3, PITX2, TRAF7, UBE3A, MYH11, NALCN, KMT2D, POFUT1, GFI1, NOTCH1, RHOBTB2, RP9, TNFAIP3, CDK13, KCNA2, BMP4, SERPIND1, MYLK, DCHS1, TBX5, TUBG1, ZBTB20, PPP3CA, NOTCH2, CUL3, CYCS, RIMS1, KCNT2, STAT1, MLF1, CLCN2, ZFPM2, BCL11B, SAMD12, INSL3, TTR, DNM1, HTRA1, THPO, FLNC, MAP3K1, FDPS, PIEZO2, KDM1A, CDKN1B, CYP19A1, DLX4, NR5A1, KMT2C, CSRP3, STING1, POGZ, QRICH1, NTRK2, PRIMPOL, SQSTM1, COL17A1, SLC6A20, BPTF, GATA4, PTEN, NAGLU, PROS1, LGI1, CUX1, DEAF1, WDFY3, TENM4, SLC2A1, VAPB, ACVR2B, SCN5A, DCAF8, RLBP1, COL4A3, FGF10, GABBR2, SCN10A, HBA1, NUS1, NOTCH3, CACNA1B, GNB1, MYL2, RDH12, MAPT, GJA8, ENPP1, GDF2, SCN4A, PPP2R2B, TGFBR1, NEXN, ROR2, FLRT3, FASLG, SIN3A, CHCHD2, TNNI2, PRKAR1A, CACNA1G, ADGRV1, MITF, CAMK2A, RPS19, ANK2, CCM2, THRA, CAV3, PTPRQ, NOL3, RPS28, SLC33A1, HOXD10, MSTO1, PDGFB, HOMER2, HSD11B1, MYH14, MAP2K1, RARB, CTLA4, RPL35A, TBX6, FSCN2, FBN1, SLC17A9, DLX3, GNAL, SERPING1, GJA3, KANSL1, KRT6B, GHR, PRPH2, WNK4, SIX3, MMP13, COL6A2, MYRF, EGLN1, EDARADD, NHERF1, RNF13, SERPINI1, GNB4, ABL1, SOS2, MED13L, PTHLH, CAV1, EEF1A2, POLD1, POLG2, TUBB2B, PLN, HIVEP2, FAS, COL5A2, PEX6, ASXL1, ANG, HBA2, ABCB6, FOXC2, CHAMP1, DCC, EDNRA, MNX1, PRPF3, SOX2, ARL3, COL9A3, AQP5, SH3GL1, BHLHE41, STX16, CAMTA1, MTOR, BMPR1A, ELN, PTH, LITAF, ANO3, GDF6, SOHLH1, LYZ, RORA, KCNK4, FXYD2, POMP, DHX30, AP2S1, CHRND, SIX1, WT1, ATXN3, FAT2, CRYGS, CDON, COG4, TUBB1, CSNK1D, DICER1, C1QTNF5, AIRE, MVD, TIA1, ITGA2B, TWNK, FGA, ARID2, DNA2, UBIAD1, PRKD1, KLHL10, SPTLC2, SLC40A1, AAGAB, AGBL1, SLC6A19, CDSN, ATR, SLC1A3, LPL, TNXB, AQP2, SLC2A9, SLC52A1, STIM1, ACTN4, ZNF687, SMARCC2, OPTN, SLC26A8, KCNE3, SNRNP200, ROBO2, NOBOX, PDX1, KCNJ6, PAX8, SLC34A1, POLG, ACTG2, NKX2-5, EDN1, KRT16, APOA5, PDGFRB, FZD4, BFSP2, KRT5, KCNE2, OSBPL2, MAST1, SCN8A, PDE3A, ASXL3, TGIF1, ARHGAP31, POU1F1, HSPB8, EPO, BEST1, LMBR1, NLRP3, KRT4, PMP2, MSX1, AXIN2, FH, DCN, CYP11A1, CACNA1D, NEDD4L, RAI1, LTBP3, KDF1, GJB4, TMEM240, PPARG, FIG4, CXCR4, UBTF, PTCH2, PAX4, WASHC5, CRYAA, PLAU, FLT4, MAP2K2, PHIP, ERCC6, GJB3, ALDH18A1, MYOT, RB1, CHCHD10, CARD11, FGF12, SPRED1, TMEM43, RGR, CTSB, CACNA1H, PDE6H, CTCF, TGFB2, RBPJ, CARD14, POGLUT1, AIP, F2, APOA1, TBX2, JPH1, GAL, GATA2, CRX, EZH2, ZEB1, FBN2, SLC20A2, PRDM6, GRIN1, ZNF423, KRT10, DVL1, FBXO11, PUM1, TPM3, CHRNB1, TUBB4A, PRPF6, HCN1, MYL3, MYH2, MYL4, EDNRB, RET, FGF17, SLC25A24, GABRA1, SYT1, SNRPE, EED, GATA5, COL5A1, PPM1D, DVL3, SETD5, SMC3, PACS1, GDF3, FGF23, ENAM, KLF1, CETP, SLC1A2, COL9A2, KCNB1, AKT1, KISS1R, IMPG2, KCNQ2, TRPM4, PNKD, SYCP3, NEUROD2, CRYBA1, GP1BA, TTBK2, HSF4, ATXN2, EPB41, MCM2, DTNA, FTL, GDNF, KCTD17, MYO7A, ATAD3A, SIM1, DCTN1, TSHR, VKORC1, NSD1, NFKBIA, EBF3, GABRB1, HNRNPK, ERF, TRPS1, PAX2, SF3B4, DSPP, VDR, GSDME, TSC1, PRPF8, LRRC8A, SDHA, IMPDH1, GLI3, NLRC4, KMT2B, PLCG2, KRT81, SCN11A, ABCC6, ORAI1, SHANK3, CHD3, PROKR2, DLL4, SMARCE1, PRKG1, PTCH1, ATL3, DNAJB11, PSEN1, ANGPTL4, SMAD6, PPP2R1A, PRPF4, CYP2A6, TUBA1A, HOXA2, MEIS2, NFIX, TBL1XR1, NME1, FUS, BAP1, NANOS1, MYCN, MME, PTH1R, ATXN10, DPF2, IGF1R, PROK2, SLC44A4, VANGL2, GJA5, RIGI, SON, BACH2, RBM20, PDE6B, CTNNA3, ARF1, KCNQ1, DNM1L, P2RX2, DSC2, CRYBB2, ZIC1, ATP1A2, TNNI3K, TNNT3, RPSA, COL9A1, TINF2, GJC2, TNPO3, APOB, ZBTB18, COL11A1, CHRNE, RUNX2, RP1, SLC16A12, HECW2, SLC16A1, MN1, ACVRL1, CRYM, STUB1, MYT1L, NPPA, MECOM, ALPL, LBR, KCND3, CASQ1, TRIO, TRPA1, CSF1R, GRHL2, NR3C2, NODAL, GARS1, ITPR1, WNT10A, VAMP1, TNFRSF1A, MACF1, NACC1, STEAP3, FLNB, SLC36A2, ZFYVE27, SACK1H, NTN1, ASCL1, TUBB2A, XPR1, CACNG2, SH3TC2, CASR, ZMYND11, TUBA4A, CACNA1C, HMBS, SAMD9L, MLH1, JAG1, RPL11, CALM1, KCNJ5, GLRA1, MYBPC1, ANLN, GREB1L, SAMHD1, COL7A1, SDHC, TUBA3D, RAD21, NFIA, WNT10B, TGFBR2, KIF5A, RAX2, RELA, ZP3, SCO2, RYR1, NDN, MBD5, WDR26, SLC39A14, NRL, VHL, PURA, AKT2, TUBB, NFKB2, MYH9, PAFAH1B1, RPS24, ITGB3, PAK1, MMP19, KCNN4, TRPV4, FN1, ABCB4, CIC, DACT1, RHBDF2, VCL, SIK1, RUNX1, SEPTIN9, B2M, SCN1B, HBG1, FGFR2, NTRK1, APOE, TBK1, SDHD, CASP10, CRYBA4, PLIN1, RNF43, IL31RA, HSPA9, TEK, IL17F, FOXL2, YY1, KLHL7, TP63, NCSTN, SHOC2, EP300, TRIM44, DIAPH1, TLK2, CTNND1, ELANE, ARID1B, RTN2, PKP2, KCTD1, RPL27, MOG, GUCY2D, HBB, ASH1L, TFAP2B, CBL, NEFH, CCDC88C, SNRPN, FOXF1, PRDM16, KRAS, DDR2, PCSK9, PER2, KRT86, MLLT10, HESX1, ZFHX2, AVP, EFEMP1, PABPN1, KLHL24, KIDINS220, BCL11A, NOD2, TUBB8, KAT6B, WNT5A, CNBP, SETX, FGF8, HPD, TNFRSF11A, SRC, SERPINA6, AARS1, WNT4, SCN2B, GRIN2B, SOX5, NPRL2, COL1A1, SEMA3E, TCF4, KRT74, STAG1, ITM2B, LAMA4, GLS, ASXL2, ADCY5, ATP6V1A, EHMT1, MYOZ2, SOX11, ABCC9, GCNT2, SNCA, HCN4, HNF4A, LRP5, SOX9, PTDSS1, PSEN2, TBX18, MEF2C, ERMARD, MYH8, PDYN, NFE2L2, RAB11B, PKLR, SASH1, PRRT2, KIF1A, COL4A4, PDCD10, CHD7, NRIP1, MAF, SLC6A5, LZTR1, CD164, NFKB1, APCDD1, GHSR, CCNK, PKD2, SMCHD1, LEMD3, PDE11A, GRHL3, EYA1, KCNC1, SPAST, ATL1, COL6A3, KCNH2, RPS27, ATXN7, SCNN1G, STX1B, PUF60, GFI1B, F12, DYNC1H1, MYH7, ELOVL5, HTT, GATAD2B, ENG, BRPF1, A2M, SDHB, NIPBL, ANK1, GNAT1, SEPTIN12, CD96, MYPN, KRT13, GLMN, FLI1, TCF12, CLCN1, CRYAB, SCN2A, DNMT1, CEACAM16, FOXC1, SOS1, IDH2, ACAN, NEUROD1, KCNH1, CACNA1A, DSTYK, SPG7, ARMC5, MTAP, SOST, APC, HSPB3, VANGL1, SMAD9, GMNN, HR, NLRP12, HNRNPDL, MYBPC3, MAFA, MAB21L2, KRT6A, PDE10A, HSPD1, ZIC2, CRYGB, ZEB2, KBTBD13, KRT2, F5, TSPAN12, RERE, CACNB2, KCNA1, TBX1, CPOX, SLC6A2, PER3, CHRNA4, SUFU, RP1L1, PSENEN, MYO6, PIK3CD, PITX1, KIF1B, BRCA2, SLC7A9, GNAI2, IRF6, NPR2, RDH5, PRNP, MAFB, KRT12, CYFIP2, IMPG1, PRRX1, SPTAN1, MYOC, EVC, CYP11B1, REEP1, ZNF148, BMPR1B, CPA6, CDH1, KRT17, KRT14, TFG, TCF3, GDF5, PMVK, BLK, GJB2, HNF1B, GCH1, RAB7A, SLC3A1, PRKCG, AKAP9, KRT1, CPT1C, TTN, ANO5, BAG3, THAP1, SLC5A7, TARDBP, DIP2B, ZNF750, TNNC1, IRF8, GCK, CAPN5, HRAS, DSP, SNTA1, PRKAG2, INS, BCO1, WDR11, GUCA1A, TNFRSF13B, PDE4D, RPS26, NRAS, AFF4, HARS1, BLVRA, PPP2R5D, RAF1, DMXL2, RHO, ATP1A3, HK1, HOXA11, THRB, TMEM98, TMC1, FZD2, LRP6, NR0B2, KLF11, CDH15, TNNT2, BFSP1, OTX2, TUBB3, CITED2, BICD2, PROM1, KRIT1, SPTB, PPP2CA, GNAO1, YWHAG, RRM2B, ERBB4, FAM111A, FIGLA, SCN4B, BEAN1, PAX3, GCM2, ZFHX4, RHAG, COL8A2, JPH2, GABRG2, POU4F3, PMP22, CSNK2A1, DHDDS, COL4A2, PRPF31, CHRNA1, BMPR2, BSCL2, KCNA5, KCNT1, GATA6, ANKRD11, REN, VCAN, MVK, PRSS1, ANXA11, MAPRE2, FAM111B, ACD, DAB1, SOD1, GRIN2A, ATP8B1, CYLD, LMNA, KMT5B, WAC, TCAP, CRYBA2, SNRPB, FLG, TRIP12, SPTBN2, SET, DEPDC5, MCM6, NF1, UROD, CYP2C9, ACTN1, SCN1A, AHDC1, EGR2, SERPINC1, POLR1A, FGF9, TRPV3, TWIST1, PHACTR1, CREBBP, SNAI2, CAPN3, POLR1D, ZNF408, CST3, TBR1, TAB2, SFTPC, IRF2BPL, IRF2BP2, NR2F1, KIT, KRT3, SRP72, CACNB4, ACTA2, MATN3, RBP4, SYNE1, DNAJB6, TEAD1, DPP6, GFAP, CFHR5, TRPC3, DNAJC5, PDE8B, SPRY4, SLITRK1, HNRNPU, ADAR, YARS1, TECTA, COMP, STXBP1, COL12A1, OPA3, FOXP1, FOXG1, SCNN1A, EYA4, PLCB4, EPB41L1, KCNQ5, P4HA2, COL2A1, CA4, RPS15A, PBX1, SKI, AMTN, FBXO38, SYNGAP1, CHMP4B, NFIB, GRN, KCNJ11, TGM6, LDLR, CHD2, KCNQ4, CRYGD, CDC73, TGFB3, MYH3, EDAR, NF2, MFN2, GDF1, RAC1, NKX2-1, GABRB3, CTNNB1, OVOL2, JUP, SLC30A2, FOXP2, ITGB4, FTH1, TWIST2, FGFR1, TOR1A, PRLR, TSHZ1, AP4E1, F11, KCNK3, CCDC50, CTBP1, KIF11, CRB1, DUSP6, SOX10, TBX3, ECE1, DYRK1B, TCOF1, FBLN1, HNRNPA1, SMAD4, FREM1, VEGFC, CACNA1S, ARCN1, HEPACAM, KCNE1, GANAB, MYH6, NPRL3, HOXA13, SPECC1L, SLFN14, CFH, CDC42, ETV6, UFSP2, TNNI3, CHD1, EPAS1, LOX, FGG, DIABLO, SCN3B, PAX9, SALL4, KIF5C, SMARCAD1, MPL, ELP4, MUC1, ANKH, RYR2, PDE1C, KITLG, ATP1A1, ATP2C1, MATR3, GREM2, CRELD1, SMARCA4, SPTLC1, ATP2A2, HNF1A, VCP, SELENON, CHN1, COL11A2, PITPNM3, PACS2, FCGR2C, MAT1A, SEC23B, CALM2, PPOX, GNE, PITX3, MEFV, SLC17A8, INSR, NLRP1, SLC25A4, GRIN2D, CTNNA1, REST, SNCB, FBLN5, BMP2, ADNP, NSMF, PLEKHM1, KMT2A, SETBP1, SEC63, NTF4, AKT3, COL10A1, TFAP2A, SFTPA2, GNAS, TBX4, SIX5, MAP3K7, KRT6C, RTEL1, SYT2, TSC2, SMAD3, RPS29, SMARCA2, LMNB1, KRT71, DIAPH3, MC4R, KAT6A, SRCAP, JPH3, SALL1, PARN, ACTA1, TGFB1, PTPN11, SLC4A1, RNF125, SOX18, STK11, NOG, ABCC8, REEP2, GUCY2C, LAMB3, CERT1, SCNN1B, ARHGEF10, OPN1SW, RIT1, GPD1L, EXT1, MSH2, OPLAH, VSX1, PIGT, EFTUD2, CLCN7, LHX4, NR2F2, GJB6, GABRB2, KCNJ13, ESR2, HRG, PIK3R1, IFNGR1, IHH, CHD4, SEMA4A, STAT3, DYRK1A, GUCA1B, GJA1, RNF170, SPTA1, TPM2, EXT2, RAD51, EEF2, KIF2A, PLD3, UNC45B, CHRNA2, DSG2, RNASEL, COL3A1, PPP1CB, HBG2, KRT83, ADGRE2, SGCE, COL1A2, NR2E3, ALG8, SOX17, OSMR, KCNC3, SDHAF2, WNK1, TUBB4B, HOXD13, IGF2, TMEM106B, PIKFYVE, MFAP5, ALDH2, CNNM2, PIK3R2, PLEC, PKD1, ATN1, GDAP1, IKBKB, SCN3A, MAGEL2, C9orf72, CCND2, KIF21A, ATP6V1B2, GLUD1, DHTKD1, CRYGC, PSMD12, TREX1, KLHL3, TLL1, RPL15, PSTPIP1, COCH, PMS2, ZSWIM6, RPL18, SYNE2, PRX, TRPC6, EPHA2, EHHADH, RPL5, P4HB, DSG1, HSPB1, CUX2, MSX2, CACNA1E, IFIH1, GH1, ANKRD26, KCNJ2, MPZ, ARID1A, VWF, FGF14, GLI2, TGFBI, SLC39A5, ACTC1, LPP, SLC6A1, SLC5A2, SMARCB1, MIB1, APP, PROC, ATXN1, SPINK1, AFP, CHRNB2, BRAF, SAMD9, ACTB, RASA1, LHCGR, KCNQ3, FLCN, EPHB4, COL6A1, ACTN2, MSR1, MKRN3, CEL, LMX1B, MSH6, TNC, TBP, UMOD, PHOX2B, ADAM10, CLTC, GNAI3, ACTG1, RPL21, ELOVL4, KRT9, RPS17, DNM2, IL17RD, SCN9A, CEBPA, MEN1, CDKN1C, NOP56, FSHR, AFG3L2, TBC1D24, LDB3, INF2, RPS10, NR3C1, PIEZO1, ITGA2, TIMP3, EVC2, FGFR3, TP53, UNC119, KCNMA1, IFITM5, HCRT, TPM1, CCDC78, BMS1, ADRA2B, GSN, RPL26, CFC1, CHMP2B, TBX20, PRKCSH, CRYBB1, COL4A1, SATB2, AUTS2, DES, H1-4, C1S, MIP, SH3BP2, SEC61A1, GRM1, GNA11, SNAP25, SHH, ACVR1, CRYBB3, LRP4, OPA1, JAK2, C1R, YAP1, DNMT3A, ZFP57, KIF22, DMPK, RPS23, NEFL, WFS1, NAA15, LRSAM1, TBXAS1, ZNF644, IKZF1, RPS7, SETD2, CHEK2, MORC2, GRIA4, CLPX, TTC21B
Column: 40246_2021_371_MOESM1_ESM.xlsx-S1-Table_S1_Summary_of_the_1388_genes_with_associated_autosomal_dominant_conditions
Caption: onset, severe AD diseases like BOPS [MIM: 605039], we first assembled a list of **1**  Additional file 1. Supplementary tables S1–S7. Table S1. Summary of the 1388 genes with the associated autosomal dominant conditions. Table S2. Summary of AD genes and the associated conditions with their corresponding ClinVar likely pathogenic and pathogenic SNVs in the ExAC catalog. Table S3. Summary of AD genes and the associated early onset, severe conditions with their corresponding ClinVar likely pathogenic and pathogenic SNVs in the ExAC catalog. Table S4. gnomAD variant assessment for the genes that show evidence of mosaicism in ExAC. Table 5. Mosaicim in hematopoietic genes in ExAC. Table S6. Column names and corresponding descriptions for the tables S1-S5. Table S7. Phenotype assessment criteria

Genes (351): ATP8B1, SGCE, ZFPM2, POGLUT1, AIP, CHEK2, MSH6, GNAT1, TNFRSF1A, FLCN, PRNP, MITF, SDHC, BMPR2, PCSK9, CA4, HBB, SPINK1, IL17F, EYA1, TBX18, LDB3, KCNJ5, DNM2, CACNA1B, KIF5A, KMT2D, MYH9, MYO7A, PPOX, CHD4, HCN4, GDF5, ANK2, CETP, CASR, DTNA, SCN4A, SLC34A1, ERBB4, CARD11, FGF8, PSEN2, TUBB4A, SCN3A, CPOX, KCNT1, PARN, ACVRL1, CDH1, SCN11A, FBN1, COL7A1, BICD2, SDHB, TOR1A, SCN10A, TECTA, GRIN2A, PROC, PLN, AXIN2, CDON, BFSP2, CSF1R, PIKFYVE, SCN8A, ECE1, BAG3, CHN1, SMAD9, CBL, SPTLC2, ACTN1, SLC17A9, TNXB, GJB6, SEC61A1, BSCL2, SCN1A, MSR1, GDF6, PMVK, ARMC5, PRPH2, FGFR1, RERE, DNMT3A, TARDBP, SQSTM1, KCNQ4, VWF, ABCC8, AQP5, SEC23B, PRSS1, SLC26A8, SLC16A1, EPHB4, MSH2, SETX, CDH15, MYL2, PTCH1, TGFB3, GJB4, ADAR, DSG2, CASP10, GATA4, FLG, HK1, ACTC1, KCNQ3, PRKCSH, MFAP5, MLH1, KCNQ2, LRP5, FGFR2, FGF23, TRPV4, SCNN1B, NRAS, MYH3, VHL, FSHR, PDE1C, PAX6, SIX5, NR5A1, GRHL3, BACH2, TGM6, TUBA4A, APC, PAX4, SHH, PPARG, TNNI3K, ASXL1, TTR, PTCH2, MYLK, TGFBR1, MFN2, ABCB6, PPM1D, COL1A1, VANGL1, KLF11, TBK1, FUS, CHCHD2, GNB4, PTEN, BRAF, PKP2, PUM1, TUBB1, BEST1, FTL, COL17A1, MSX2, INSL3, COL5A2, SCN5A, PSEN1, PDGFRB, COCH, SCN2B, SETBP1, GJB2, ENAM, RTEL1, COL3A1, PDYN, ACTA2, FZD4, RNASEL, CRYGD, SLC40A1, CCM2, DYNC1H1, ROBO2, MATR3, SPTA1, KRAS, P4HA2, IMPDH1, SIX3, GRN, INSR, CRYBA1, SPTLC1, HNRNPA1, FLT4, SLC39A5, ARID1B, SCN2A, OPA1, DICER1, MAPT, TP53, RET, SPTB, PMS2, IRF6, CHMP2B, LHX4, DEPDC5, CD96, PKD2, TMEM43, INS, SERPIND1, ZNF408, TRPC6, SLC4A1, CHD7, OSMR, WNT10B, EXT2, TLL1, HMBS, GARS1, IMPG1, SFTPC, CRX, SCNN1A, HNF1A, SCN3B, GCK, AAGAB, FGFR3, TAB2, CFH, DYRK1B, KCNJ2, THRA, CDKN1B, ALX4, WDR11, KLHL10, DCHS1, EZH2, PROS1, WNT4, ACVR2B, LBR, GCM2, FGF17, PROKR2, MYO6, EXT1, OTX2, RB1, PRDM16, GDF3, TBX20, ATP1A2, ATL1, HSPB1, TRPC3, COL2A1, CRYBB2, AGBL1, VSX1, MCM2, TGIF1, SNTA1, MIB1, KCNA5, CHRNA1, GLI2, FREM1, MAP3K1, NOBOX, MYH6, GFI1, PDE11A, TENM4, FH, KMT2B, TNNT2, THRB, SYCP3, MPZ, RNF125, FBLN5, BMP4, TGFBI, IFIH1, PACS1, DUSP6, DMXL2, HRG, PKD1, CSNK1D, SNCB, UNC45B, PHACTR1, ZNF644, TNNI3, PRIMPOL, FLNC, BMS1, NPR2, KRT81, CRYAB, RP1L1, WFS1, PTPN11, PROK2, NTF4, MYOT, APOE, COL1A2, GDF2, TRPM4, ENG, NEXN, RYR2, COL4A4, TTN, KRT16, ALG8, VCL, SRP72, NRL, MSX1, PHIP, SEMA3E, LAMA4, IDH2, SMAD4, COL4A3, TNC, PRRT2, GFAP, ANXA11, RAF1, IMPG2, NF1, NOTCH3, OPN1SW, TSPAN12, ANG, TWNK, BAP1, NLRP3
Column: 40246_2021_371_MOESM1_ESM.xlsx-S2-Table_S2_Summary_of_AD_genes_and_associated_conditions_with_their_corresponding_likely_pathogenic_SNVs_in_the_ExAC_catalog

Genes (72): HCN4, KRAS, FGFR3, PTPN11, SHH, RERE, CDH15, TGFB3, DNMT3A, ASXL1, TAB2, SIX5, DYNC1H1, BMP4, IMPDH1, PPM1D, ECE1, SEMA3E, BICD2, TBX20, KMT2B, EZH2, CDON, GATA4, TBX18, TGIF1, AXIN2, CD96, COL3A1, OTX2, PACS1, SCN8A, TLL1, FGFR2, RB1, FREM1, GLI2, KMT2D, PHACTR1, TUBB4A, TGFBR1, SCN1A, KCNJ2, DICER1, RNF125, CHD4, CBL, FGFR1, IDH2, MYH3, COL4A3, PKP2, BRAF, NRAS, SMAD9, SCNN1A, COL1A1, BAG3, TTN, ARID1B, NPR2, IFIH1, CASP10, SEC61A1, FBN1, COL1A2, SETBP1, COL2A1, SIX3, RAF1, GRIN2A, PHIP
Column: 40246_2021_371_MOESM1_ESM.xlsx-S3-Table_S3_Summary_of_AD_genes_and_associated_early_onset_severe_conditions_with_their_corresponding_likely_pathogenic_SNVs_in_the_ExAC_catalog

Genes (9): DNMT3A, CBL, KRAS, ASXL1, FGFR3, PTPN11, SETBP1, IDH2, BRAF
Column: 40246_2021_371_MOESM1_ESM.xlsx-S4-Table_4_gnomAD_variant_assessment_for_genes_that_show_evidence_of_mosaicism_in_ExAC

Genes (155): KMT2A, CEBPA, TRAF3, BCL6, IRF4, NRAS, ASXL1, STAT3, U2AF1, DNMT3A, FBXW7, KLHL6, TYW1, IRF8, LUC7L2, RIT1, BIRC3, GATA3, CD79B, CD70, KRAS, BRCC3, TCF3, PTEN, TET1, SUZ12, SRSF2, P2RY8, CHD2, CNOT3, CSF3R, EP300, EED, RPL10, ETV6, PAX5, LRRK2, PTPN1, LEF1, CDC50A, POU2F2, MYD88, BTG2, STAT5A, H1-4, BCOR, RBBP4, CTCF, IKZF1, CDKN2B, ID3, BRAF, H3C2, H1-2, CDKN2A, MED12, PTPN11, WT1, TENT5C, CBLB, BTG1, MAP3K14, IDH1, GNAS, JAK3, STAT5B, FBXO11, MAP2K1, GATA2, FAS, EZR, TNF, KDM6A, JAK2, RHOA, H1-3, PHF6, TNFAIP3, RPS15, BCL11B, KMT2D, STAG2, CARD11, CREBBP, TBL1XR1, EZH2, TNFRSF14, POU2AF1, GNA13, SOCS1, RPL5, IKZF3, NPM1, MPL, RAD21, FLT3, BCORL1, PRDM1, KIT, IKBKB, STAT6, DIS3, CSF1R, CBL, LTB, SWAP70, SMC1A, IKZF2, INTS12, ZRSR2, GATA1, TENT4B, ZFP90, CD58, UBR5, TET2, CUX1, JARID2, NOTCH1, EBF1, SPRY4, PDSS2, TP53, SF3A1, IDH2, SGK1, CCND3, PDS5B, DDX3X, XPO1, RPS2, HLA-A, CD79A, FYN, PRPF40B, PIK3CA, BCL10, FOXP1, JAK1, SMC3, MEF2B, PRPF8, XBP1, U2AF2, CRLF2, RUNX1, MALT1, NOTCH2, SF3B1, POT1, IL7R, MXRA5, ARID1A, GNB1, STAG1
Column: 40246_2021_371_MOESM1_ESM.xlsx-S5-Table_5_Mosaicism_in_hematopoietic_genes_in_ExAC

Paper: PMC8670043
